Paper: PMC7247819
Gene lists read by software from the paper's tables and supplementary files (Rummagene). Names were converted to human gene symbols, whatever the organism studied; row order is not kept.

Column: fimmu-11-00882.nxml--Gene
Caption: of these loci are located near or within genes coding primarily for inflammasome components (**Table 1**)  Genetic evidence for inflammasome involvement in immune-related skin diseasesSLETLR7NLRP1TLR9P2X7RIL-1bPsoriasisNLRP3CARD8AIM2VitiligoNALP1ADNOD1CARD15NALP12
Genes (9): AIM2, CARD8, NLRP1, NLRP12, NLRP3, NOD1, NOD2, TLR7, TLR9
